Paper: PMC11231533
Source: Rummagene, which extracts columns of genes from supplementary tables. Genes are given as human symbols even where the study used another organism, and not in the table's order.

Column: main.nxml-Table_3-Gene_symbol
Genes (6): CCR1, ITGAM, ITGAX, ITGB2, NCKAP1L, PLEK
